Paper: PMC9974970
Gene lists read by software from the paper's tables and supplementary files (Rummagene). Names were converted to human gene symbols, whatever the organism studied; row order is not kept.

Column: v1.xml-Table_1-Unnamed_0
Genes (14): FN1, FCN2, VWF, ANXA2, LPA, PRG4, SLC25A6, HEXB, PRDX2, APOL1, SERPINA3, FHOD1, F13B, RTCB
